Paper: PMC9635922
Source: Rummagene, which extracts columns of genes from supplementary tables. Genes are given as human symbols even where the study used another organism, and not in the table's order.

Column: fimmu-13-954885.nxml--Primer
Caption: as described in the manufacturer’s instructions. The sequences of the primers are listed in **Table 1**  Gene sequence forward and reverse (ACTB, NFKB-P65, TLR-4, MUC-2, OCLN, ZOI)ACTBReverseNFkB P65TLR-4MUC-2OCLNZO-1
Genes (5): TJP1, TLR4, ACTB, MUC2, OCLN
